Paper: PMC9513147
Source: Rummagene, which extracts columns of genes from supplementary tables. Genes are given as human symbols even where the study used another organism, and not in the table's order.

Column: Table1.DOCX-0-Genes; fgene-13-995644.nxml--Genes
Caption: Click here for additional data file
Genes (6): CCKBR CYP11A1 HOXC6 NEUROD1 POU4F1 UCHL1
